Paper: PMC11286676
Gene lists read by software from the paper's tables and supplementary files (Rummagene). Names were converted to human gene symbols, whatever the organism studied; row order is not kept.

Column: 11626_2024_Article_909.nxml-Table_1-Gene
Genes (5): COL10A1 COL2A1 ACAN RPS29 HAS2
